Paper: PMC9221551
Source: Rummagene, which extracts columns of genes from supplementary tables. Genes are given as human symbols even where the study used another organism, and not in the table's order.

Column: cimb-44-00173.nxml--Gene
Caption: reported (30). The nucleotide sequences of the primers used for RT-qPCR are shown in **Table 1**  mRNA expression of genesα chainpIgRIL-2IL-4IL-5IL-6IL-10TGF-β
Genes (5): IL6, IL10, IL2, IL5, IL4
